Paper: PMC11442588
Source: Rummagene, which extracts columns of genes from supplementary tables. Genes are given as human symbols even where the study used another organism, and not in the table's order.

Column: 41598_2024_73263_MOESM1_ESM.xlsx-ALL_subjects-Table_S2_Immune_cell_and_cancer_cell_line_expression_across_all_participants_and_in_men_only
Genes (27): AMBP ATF6B BST1 C2 C4A C7 CAPZB CCL14 CD59 DAG1 EFEMP1 F13B FAH FLNA GM2A HABP2 ICAM1 ITGA1 ITGA2B ITGB3 LILRA3 LPA OAF PF4V1 PLEK PRKCSH SERPINF1

Column: 41598_2024_73263_MOESM1_ESM.xlsx-MEN_only-Table_S2_Immune_cell_and_cancer_cell_line_expression_across_all_participants_and_in_men_only
Genes (47): ACTN1 ANG APMAP ARPC1B ARPC4-TTLL3 ATF6B AZGP1 AZU1 BST1 C1QA C2 C3 C4A C8A C8B C8G CCL14 CST3 CTSZ DEFA1 DNAJB4 EFEMP1 ELANE FLNA GLIPR2 GP6 HBA1 IGF2 ITGA2B ITGB3 LPA MMP8 MYH9 PEPD PLEK PPIA RAB11A RAC2 SELL SERPINA7 SH3BGRL3 SPP2 THBS1 TLN1 TREML1 TSKU VASN
